Paper: PMC8930926
Source: Rummagene, which extracts columns of genes from supplementary tables. Genes are given as human symbols even where the study used another organism, and not in the table's order.

Column: Table_3.XLSX-Table_2-gene
Caption: We identified a total of 56 DEGs related to ferroptosis (**Supplementary Table 3**)  The 56 differentially expressed gene (DEG) related to ferroptosis  Click here for additional data file
Genes (55): ACO1 ACSF2 AKR1C1 AKR1C2 AKR1C3 ALB ALOX15B ALOX5 ALOXE3 ASNS ATF3 AURKA CA9 CAPG CD44 CDKN1A CDKN2A CHAC1 CYBB DRD4 DUSP1 EPAS1 G6PD GCH1 GPT2 HAMP HILPDA HMOX1 HSPB1 JDP2 MIOX MT1G MUC1 MYB NCF2 NNMT NOS2 NOX3 NOX4 PCK2 PRKAA2 PROM2 PSAT1 PTGS2 RRM2 SCD SLC1A4 SLC2A12 SLC2A14 SLC7A11 TFR2 TRIB3 TXNRD1 WIPI1 ZFP36

Column: Table_1.XLSX-Sheet1-Driver
Caption: 382 ferroptosis-related genes from FerrDb, such as 150 drivers, 123 markers, and 109 suppressors (**Supplementary Table 1**)  The 382 ferroptosis-related genes downloaded from FerrDb  Click here for additional data file
Genes (240): ABCC1 ACO1 ACSF2 ACSL3 ACSL4 ACVR1B AGPAT3 AIFM2 AKR1C1 AKR1C2 AKR1C3 ALB ALOX12 ALOX12B ALOX15 ALOX15B ALOX5 ALOXE3 ANGPTL7 ANO6 ARRDC3 ASNS ATF3 ATF4 ATG13 ATG16L1 ATG3 ATG4D ATG5 ATG7 ATM ATP5MC3 ATP6V1G2 AURKA BACH1 BAP1 BECN1 BID BMAL1 BNIP3 BRD4 CA9 CAPG CARS1 CAV1 CBS CD44 CDKN1A CDKN2A CDO1 CEBPG CHAC1 CHMP5 CHMP6 CISD1 CISD2 CS CXCL2 CYBB DDIT3 DDIT4 DNAJB6 DPP4 DRD4 DRD5 DUOX1 DUOX2 DUSP1 EGFR EGLN2 EIF2AK4 EIF2S1 ELAVL1 EMC2 ENPP2 EPAS1 FADS2 FANCD2 FBXW7 FH FLT3 FTH1 FTL FTMT G6PD GABARAPL1 GABARAPL2 GABPB1 GCH1 GCLC GDF15 GLS2 GOT1 GPT2 GPX2 GPX4 HAMP HAVCR1 HBA1 HELLS HERPUD1 HIC1 HIF1A HILPDA HMGB1 HMOX1 HNF4A HRAS HSD17B11 HSF1 HSPA5 HSPB1 IDH1 IFNG IL33 IL6 IREB2 ISCU JDP2 JUN KEAP1 KLHL24 KRAS LAMP2 LONP1 LPCAT3 LPIN1 LURAP1L MAFG MAP1LC3A MAP3K5 MAPK1 MAPK14 MAPK3 MAPK8 MAPK9 MIOX MT1G MT3 MTDH MTOR MUC1 MYB NCF2 NCOA4 NF2 NFE2L2 NFS1 NGB NNMT NOS2 NOX1 NOX3 NOX4 NOX5 NQO1 NRAS OTUB1 OXSR1 PANX1 PCK2 PEBP1 PGD PHKG2 PIK3CA PLIN2 PLIN4 PML PRDX1 PRDX6 PRKAA1 PRKAA2 PROM2 PSAT1 PTGS2 RB1 RELA RGS4 RIPK1 RPL8 RRM2 SAT1 SCD SCP2 SELENOS SESN2 SETD1B SIRT1 SLC1A4 SLC1A5 SLC2A1 SLC2A12 SLC2A14 SLC2A3 SLC2A6 SLC2A8 SLC38A1 SLC3A2 SLC40A1 SLC7A11 SLC7A5 SNX4 SOCS1 SP1 SQSTM1 SRC SRXN1 STAT3 STEAP3 STMN1 TF TFAP2C TFR2 TFRC TGFBR1 TLR4 TMBIM4 TNFAIP3 TP53 TP63 TRIB3 TSC22D3 TUBE1 TXNIP TXNRD1 UBC ULK1 ULK2 VDAC2 VEGFA VLDLR WIPI1 WIPI2 XBP1 YWHAE YY1AP1 ZEB1 ZFP36 ZFP69B ZNF419

Column: Table_1.XLSX-Sheet1-Unnamed_2
Genes (240): ABCC1 ACO1 ACSF2 ACSL3 ACSL4 ACVR1B AGPAT3 AIFM2 AKR1C1 AKR1C2 AKR1C3 ALB ALOX12 ALOX12B ALOX15 ALOX15B ALOX5 ALOXE3 ANGPTL7 ANO6 ARRDC3 ASNS ATF3 ATF4 ATG13 ATG16L1 ATG3 ATG4D ATG5 ATG7 ATM ATP5MC3 ATP6V1G2 AURKA BACH1 BAP1 BECN1 BID BMAL1 BNIP3 BRD4 CA9 CAPG CARS1 CAV1 CBS CD44 CDKN1A CDKN2A CDO1 CEBPG CHAC1 CHMP5 CHMP6 CISD1 CISD2 CS CXCL2 CYBB DDIT3 DDIT4 DNAJB6 DPP4 DRD4 DRD5 DUOX1 DUOX2 DUSP1 EGFR EGLN2 EIF2AK4 EIF2S1 ELAVL1 EMC2 ENPP2 EPAS1 FADS2 FANCD2 FBXW7 FH FLT3 FTH1 FTL FTMT G6PD GABARAPL1 GABARAPL2 GABPB1 GCH1 GCLC GDF15 GLS2 GOT1 GPT2 GPX2 GPX4 HAMP HBA1 HELLS HERPUD1 HIC1 HIF1A HILPDA HMGB1 HMOX1 HNF4A HRAS HSD17B11 HSF1 HSPA5 HSPB1 IDH1 IFNG IL33 IL6 IREB2 ISCU JDP2 JUN KEAP1 KLHL24 KRAS LAMP2 LONP1 LPCAT3 LPIN1 LURAP1L MAFG MAP1LC3A MAP3K5 MAPK1 MAPK14 MAPK3 MAPK8 MAPK9 MIOX MT1G MT3 MTDH MTOR MUC1 MYB NCF2 NCOA4 NF2 NFE2L2 NFS1 NGB NNMT NOS2 NOX1 NOX3 NOX4 NOX5 NQO1 NRAS OTUB1 OXSR1 PANX1 PCK2 PEBP1 PGD PHKG2 PIK3CA PLIN2 PLIN4 PML PRDX1 PRDX6 PRKAA1 PRKAA2 PROM2 PSAT1 PTGS2 RB1 RELA RGS4 RIPK1 RPL8 RRM2 SAT1 SCD SCP2 SELENOS SESN2 SETD1B SIRT1 SLC1A4 SLC1A5 SLC2A1 SLC2A12 SLC2A14 SLC2A3 SLC2A6 SLC2A8 SLC38A1 SLC3A2 SLC40A1 SLC7A11 SLC7A5 SNX4 SOCS1 SP1 SQSTM1 SRC SRXN1 STAT3 STEAP3 STMN1 TAFAZZIN TF TFAP2C TFR2 TFRC TGFBR1 TLR4 TMBIM4 TNFAIP3 TP53 TP63 TRIB3 TSC22D3 TUBE1 TXNIP TXNRD1 UBC ULK1 ULK2 VDAC2 VEGFA VLDLR WIPI1 WIPI2 XBP1 YWHAE YY1AP1 ZEB1 ZFP36 ZFP69B ZNF419
